Source: Rummagene, which extracts columns of genes from supplementary tables. Genes are given as human symbols even where the study used another organism, and not in the table's order.

Genes (13): PPP2CA, MTDH, NUP153, PHF3, HNRNPU, KPNA1, RAB23, EIF3M, GTPBP8, CAMK2D, CPNE3, MRPL1, RAD21
Column: cin-suppl.5-2015-163.nxml--GENE_NAME
Caption: have overlap with PAR-CLIPSMK1 proteins. The proteins and their corresponding information are listed in **Table 1**  Protein expressed levelRAB23GTPBP8CAMK2DMRPL1PHF3KPNA1EIF3MCPNE3MTDHPPP2CARAD21NUP153HNRNPU

Paper: PMC5147440
